Paper: PMC9434379
Source: Rummagene, which extracts columns of genes from supplementary tables. Genes are given as human symbols even where the study used another organism, and not in the table's order.

Column: Table_2.xlsx-Sheet1-GTs-gene
Caption: Two hundred fifty-seven GT-related genes ( **Supplementary Table S2**)  The 257 GT-related genes from the GSEA database  Click here for additional data file
Genes (257): A4GNT, ABCA2, ACER2, ADCYAP1R1, ALG1, ALG10, ALG10B, ALG11, ALG12, ALG14, ALG2, ALG3, ALG5, ALG6, ALG8, ALG9, APP, ARFGEF1, ARL6IP1, ARSB, ASPNAT, B3GALNT2, B3GALT1, B3GALT2, B3GLCT, B3GNT2, B3GNT3, B3GNT4, B3GNT5, B3GNT6, B3GNT7, B3GNT8, B4GALNT2, B4GALT1, B4GALT5, B4GALT7, B4GAT1, BAIAP2, BET1, BET1L, BGLAP, C1GALT1, C1GALT1C1, C1GALT1C1L, CA4, CANX, CCDC47, CDKAL1, CHP1, CHST4, CKAP4, CRPPA, CYBB, DAD1, DDOST, DERL3, DHDDS, DOLK, DOLPP1, DPAGT1, DPM1, DPM2, DPM3, DPY19L1, DPY19L2, DPY19L3, DPY19L4, EDN1, ENTPD5, EOGT, EPHA5, EXT2, F12, FKRP, FKTN, FUT3, FUT4, FUT5, FUT6, FUT7, FUT8, FUT9, GAL3ST1, GALNT1, GALNT10, GALNT11, GALNT12, GALNT13, GALNT14, GALNT15, GALNT16, GALNT18, GALNT2, GALNT3, GALNT4, GALNT5, GALNT6, GALNT7, GALNT8, GALNT9, GALNTL6, GCC1, GCNT1, GCNT3, GCNT4, GFPT1, GFPT2, GLUL, GOLGA2, GORASP1, GXYLT1, GXYLT2, HCRT, HGFAC, HID1, HM13, HTR5A, IL15, KCNJ2, KRTCAP2, LARGE1, LARGE2, LIN28A, LRAT, LRPAP1, MACO1, MAGT1, MAN1A1, MAN1A2, MAN1C1, MAN2A2, MAN2B1, MAN2C1, MGAT1, MGAT2, MGAT3, MGAT4A, MGAT4B, MGAT4C, MGAT4D, MGAT5, MGAT5B, MLEC, MOGS, MPDU1, MPZ, MT3, MTTP, MYOC, NCF1, NUDT14, NUS1, OGA, OGT, OST4, OSTC, P2RX3, PCSK1, PCSK9, PGM3, PI4KB, PKM, PLOD1, PLOD2, PLOD3, PMM1, PMM2, POFUT1, POFUT2, POGLUT1, POGLUT2, POGLUT3, POMGNT1, POMGNT2, POMK, POMT1, POMT2, PSEN1, PTGDS, RAB14, RAMP1, RANGRF, RFT1, RP9, RPL18, RPL27, RPL4, RPL6, RPN1, RPN2, RPS21, RPS23, RPS26, RPS28, RPS29, RXYLT1, SCGB1A1, SEC61A1, SEC61A2, SEC61B, SEC61G, SEC62, SEC63, SFTPA1, SFTPA2, SFTPD, SGMS1, SLC35C1, SLC35H1, SLC39A8, SLC51B, SLC7A11, SPPL3, SRD5A3, SRP9, SRPRB, SSR4, ST3GAL1, ST3GAL2, ST3GAL3, ST3GAL4, ST6GAL1, ST6GALNAC2, ST6GALNAC4, ST8SIA4, ST8SIA6, STAU1, STT3A, STT3B, STX17, SUCO, SYNE3, TET1, TET2, TET3, TMCC1, TMEM165, TMEM258, TMEM59, TMEM97, TMTC1, TMTC2, TMTC3, TMTC4, TP63, TRAK1, TUSC3, UBA1, UBE2J1, UGGT1, UGGT2, VEGFB, XXYLT1, YIPF1, YIPF2, YIPF6, ZC3H12A
